Paper: PMC3398998
Gene lists read by software from the paper's tables and supplementary files (Rummagene). Names were converted to human gene symbols, whatever the organism studied; row order is not kept.

Column: v1.xml-Table_1-Unnamed_5
Genes (6): C2, C3, C5, C6, C7, C9
